Paper: PMC12365436
Source: Rummagene, which extracts columns of genes from supplementary tables. Genes are given as human symbols even where the study used another organism, and not in the table's order.

Column: sj-docx-1-tej-10.1177_20417314251363300.docx-0-Gene
Genes (16): EGF, IL4, TNFAIP6, CNTF, IGF1, THBS1, IDO1, RPL13A, SERPINF1, PTGS2, BDNF, NGF, HGF, IL10, IL1RN, FGF7
